Paper: PMC7059012
Gene lists read by software from the paper's tables and supplementary files (Rummagene). Names were converted to human gene symbols, whatever the organism studied; row order is not kept.

Column: EMMM-12-e10606-s006.xlsx-Sheet1-Dataset_EV4
Caption: significantly differentially expressed in the APPtg‐Blue module (n = 263 genes) are listed in **Dataset EV4**  Dataset EV4  Click here for additional data file
Genes (277): IFNAR2, IFI27L1, CD83, CCL15, CD151, LGALS3, SCPEP1, BLNK, TEAD3, SIGLEC6, CTSE, SERPINF2, ELK3, RPS13, LONRF2, TIFAB, DNM2, HAVCR2, BST2, LGALS9C, SERP1, DTX3L, FES, DOCK2, TGFBR1, SNX18, GNGT2, ASAH1, UCP2, AIF1, MAPK3, RRBP1, IGF1, BIN2, LAT2, CD33, CYBA, PSME2, TREML2, TCN2, RHOC, ARHGAP30, RPL22, SLC11A1, CLEC7A, MYLIP, HIVEP2, CERS2, UBA7, RPS26, P2RY12, GABARAP, CST3, NAGLU, GFAP, LCP2, CLU, FCGR2B, PABPC3, TSC22D4, MRC2, RASGRP3, MLXIPL, PSMB9, HEXB, HCLS1, ANXA4, SPAG9, SRGN, HLA-B, ATRNL1, LAIR2, APOE, LPXN, MPEG1, PTPRC, CTSD, FKBP9, TAPBP, MYO1E, FCGR2A, CAPG, ATF3, LSP1, PYCARD, ITGB2, TBXAS1, RASSF4, AXL, NPEPL1, TNFRSF1A, ALDH1L2, PDPN, PROS1, CD180, FCER1G, PREPL, F11R, GPR84, PLD4, C4B, C4A, NEK6, ABCC3, AKAP5, SEMA4D, ADD3, SH3BP2, AMZ1, RNASE4, RGS10, RHOH, PEG3, VAV1, SLAMF9, LGI4, PTPN18, SLC37A2, GPAM, FAU, HK2, BCL2A1, GRM5, SPI1, NCKAP1L, FAM111A, PPCDC, ADCY7, PLCE1, CSF1R, TRAF3IP3, LPCAT2, MYT1L, IL21R, CTSA, PTTG1IP, NDRG4, GCNT1, SORD, CD68, GRN, ICAM1, HPGD, HLA-F, C1QB, TMEM119, HSPB6, RPLP0, RAB3IL1, TMED3, SCAMP2, FERMT3, IRF5, LY86, PSMB8, CTSH, TREM2, FUCA1, STAT3, PABPC1, GSN, PLXNB2, PIK3AP1, PRDX6, ABI3, GLTP, DDX60, ITGAM, PIK3CG, IRF8, LYL1, ITGB5, NLRC5, CYP4V2, RPS9, CTSV, CCL23, CLEC5A, TYROBP, EEIG2, CD14, TEC, HPSE, LITAF, STAT1, SLC39A1, ASAP3, SUN2, CD37, GAD1, SLC2A5, CSF3R, P4HA3, CYB5R3, RPS12, CD300LF, DLG2, CREG1, GPC2, HLA-C, CHI3L1, PLCG2, CFHR4, HLA-A, HLA-G, LYN, LAPTM5, MAFB, LGALS3BP, SLC29A3, PLXDC2, CYTH4, CH25H, FLNC, NFE2L2, RASAL3, PARP3, PMP22, SELPLG, RPL10A, ARPC1B, P2RY13, MLC1, RPS11, PTGS1, LGALS9, FCGR2C, SYK, IKZF1, LGALS9B, SBNO2, SGPL1, LAIR1, CASP8, BAIAP2L2, GPSM3, TNNI2, PLEK, LAP3, CNN3, INPP5D, SLC14A1, PLCB2, PYDC1, KCNK6, IFI27, APOD, NCF1, STING1, SFT2D2, ITGAX, SAMSN1, S100A13, CLIC1, GNS, HLA-E, CAPNS1, PPP1R18, LCP1, TGFB1, LPL, LGMN, ITGB3, APOBEC3H, SYNGR2, C2orf72, CD63, DNASE2, CX3CR1, TIPE2, FNIP2, CNDP2, SERPINE2, GPR65, ITPKB, CD300LD, STOM
